Gene lists read by software from the paper's tables and supplementary files (Rummagene). Names were converted to human gene symbols, whatever the organism studied; row order is not kept.

Genes (2419): PLEC, MAML2, MICAL3, MT-ND4, CLIC1, RAB7A, STARD10, RRAD, AKAP13, CCND1, YWHAZ, EMILIN1, SLC25A6, TPPP3, PIK3IP1, WIPF1, DDX6, SRSF10, PRP4K, H2AC6, NCOR2, CIB1, VPS13C, MSN, RPS15, PRDX4, UPF2, ATP5MJ, APP, POU2F2, RPS16, CCR7, TALDO1, NR4A2, NSD3, FABP4, H2AZ2, H2AZ1, FIS1, ARHGAP15, CYBA, NDUFC1, RPS20, MRPL54, CD2, EEIG1, NAMPT, FAM43A, UQCR10, NDUFS6, HSBP1, RBBP6, POLR2L, LIFR, FYB1, BASP1, SNX5, NUCB1, RGS10, IRF8, NBL1, RPS18, KANK2, DDX46, PCDH17, ANAPC5, RNPS1, NCOA3, LDLR, RIPOR2, PSAP, NDUFV2, RPL37, PPP1R2, CAMLG, DSTN, EZR, UBALD2, CD3E, PFN1, SELL, PSMC6, CAPRIN1, SLC25A36, PDGFA, GNAI3, RIF1, AKAP9, GNG11, CLK1, TMBIM4, ARPC1A, PPP1CB, ZNF503, ITM2B, USP53, H1-3, EIF1B, RPL36A, LEPROT, NICOL1, COL6A3, DDX21, RPS23, PHLDA1, MCL1, ITGA7, NCKAP1, ID2, ANGPTL4, TSPYL2, TBX2, THRAP3, PTMA, TOB1, VPS37B, FKBP4, NDUFS7, SNX2, ATP5MC1, ROBO4, RILPL2, PRDX1, RPS11, PHACTR2, ETFB, ARL6IP5, TMEM131L, PHLDB2, CRYBG1, RPL35, UBE2A, TOR1AIP2, GSN, ACAP2, PSMB8, MBP, SEC62, LRRFIP1, PPP1CC, IRF9, IFI27L2, G3BP2, RRBP1, STC1, FN1, RCAN3, PSMA3, TLK1, TUBB4B, SOX4, GRB10, ACADVL, ETNK1, PNPLA8, CD79B, HERPUD1, EFNA1, CCL28, GABARAPL2, ENY2, SCGB3A1, KDM2A, ROCK2, PUM1, EIF3G, KMT2E, TRIM44, ATP1B1, TMOD3, COL14A1, MYC, SOCS3, BCAM, CD37, EGR1, RNMT, LAMTOR4, TMCO1, TMED2, RPL27, TFAP2A, CYSTM1, ADGRL4, CCDC14, ZNF331, CSNK2B, ASAP1, H1-10, USP36, ICAM2, PTGES3, SPAG9, PHF3, ITGA4, SMAP2, SEPTIN11, ATP6AP2, RRAS, HLA-F, CHMP1B, EMP1, PPIG, MYOF, NDUFB1, NFE2L2, TPD52L1, PLEKHA4, SHC1, SEC14L1, CIRSR, SDCBP, PMEPA1, SUGT1, TNFAIP3, AREG, NDUFA3, COX4I1, EIF3B, SLIRP, NSA2, GSTO1, CD151, SLC2A3, HBP1, RDX, TBX3, HNRNPD, HLA-A, ZFC3H1, IKZF1, U2SURP, PCNP, ARF6, ELF3, RSBN1, MGAT5, GSTP1, SENP6, COXFA4, SOD3, SEL1L3, ID3, CCDC50, ATP6V0B, PRDX5, TFRC, YPEL3, MRPL32, EIF4A2, UPF3A, HSPH1, GLIPR1, KDM4B, LUC7L, CDK5RAP3, CHD6, HYAL2, SF1, HEBP2, EWSR1, IFITM1, SYF2, PARVG, CRYBG3, DDX42, CTNNB1, VAMP5, PNRC1, AP2S1, PLAAT4, ILF3, MMRN2, SPARC, NUFIP2, RAD50, ETF1, KDM5B, SLC25A3, TUBA4A, NDFIP1, MGMT, UBE2S, GLUL, JAK1, CSRP2, RPL10A, SP140L, PAIP2, H1-0, ANXA6, PRRC2C, NBEAL1, MYL12B, DEK, OFD1, TNFRSF12A, FAM167B, SLC38A2, SH3YL1, ZNF703, TSC22D1, LRPAP1, PPP2R2A, PAWR, RCSD1, FLT1, S100A4, CDH5, ZFP36, RAD21, ACTN4, SMS, PTK2, SRSF2, PKN2, MAP1B, ITPR1, RPS29, GOLIM4, TRAF4, HIPK3, MAP2K2, CEBPZ, VAMP8, DEPP1, ITSN2, RBBP7, TRIM38, MLPH, KMT2C, COXFA4L2, PSMB5, ASXL1, INSR, RSL24D1, GPX4, TUT4, FXYD3, S100A11, PTEN, BTG1, KCNE4, MRPL52, PLCG2, INTS6, SFN, MAT2A, PABPC1, EIF4A1, RPL22L1, RAD23B, ADGRF5, MCRIP1, GPS2, C1R, CD46, CFH, SELENOF, SERPINA3, FAT1, JPT1, H2AC20, ARL6IP4, ECE1, ELK3, EPS8, RALGAPA1, STAU1, SELENOM, TNFAIP8, IDI1, PSMB7, AEBP1, HSPD1, DYNLRB1, KANSL1, CMIP, HNRNPA3, ITGA5, A2M, RPL5, FAU, AHSA1, UACA, TAF7, LAMA5, SFPQ, CD52, UTRN, KAT6A, GADD45GIP1, FILIP1L, ANKRD37, TMC8, EIF5, TBC1D1, PHLDA2, TRMT112, FCHSD2, PPP2R5C, AURKAIP1, LUC7L3, BAMBI, RBX1, SRI, MLEC, PGK1, BGN, EGR3, CD34, RASGRP2, MORF4L2, YWHAE, LSM3, FDPS, ANKRD11, FKBP8, CAV1, PSMD7, SNORC, ARHGDIA, SYNPO2, PRKCB, PTBP1, ZNF326, ANXA5, PRMT1, METAP2, VASP, CHN1, PLVAP, RPS2, CCNI, ZFP36L2, TIE1, CANX, DNAJC1, HSPA9, PIM3, FILIP1, UBE3A, TERF2IP, AOPEP, NIN, TGIF1, CD55, H1-2, OGA, NUDC, CHD4, SETX, GPR183, ITGB1, RNF213, CSNK1A1, BCL2A1, H2BC15, TMEM258, DNAJB6, CXCR4, IFI30, FTL, TLN1, EEA1, NIPBL, COX6C, PRRX1, CAMK2N1, RPS7, USP8, RAMP2, MUSTN1, GJA4, HES1, CHMP2A, LNPEP, CLDN7, RBM33, SOX18, ENAH, C1S, HMGB1, STK17A, RPS3, UGP2, GGNBP2, PTPRF, PLEKHA2, CD44, TNRC6B, ATP5PO, MED10, HNRNPA1, JTB, DHX36, FAAP20, SELENOP, CAP1, PBX1, NEXN, STAT4, NUMA1, EEF1B2, CHD7, GABARAP, OLFML2B, RPL18A, RBM5, STUB1, AP2M1, RAB13, OGT, NOP58, MZT2B, CAPZA2, RALGAPA2, DYNC1LI2, PALM2AKAP2, DNAJC10, PLXND1, CD164, RPS28, RBM47, ADAMTS9, VWF, STAG2, CCT8, EIF3D, COX7C, ADCY4, RAMP3, PEAK1, GJA1, MAFF, KPNB1, BMPR2, BTG2, OLA1, ITPR2, MTHFD2, LAMB1, PDCD7, SOD1, C1orf122, CEMIP2, SELENOW, ZC3H15, HLA-DRB1, NDUFA10, TIMP3, NDUFA5, PFDN5, COX8A, CYLD, CCSER2, SNCG, ARHGAP45, UBE2V1, SMOC2, LAMB2, MIF, PTP4A3, HNRNPDL, ACKR1, POLR2J3, GADD45G, CYTH2, TAF10, ATP5MK, TCERG1, CXCL3, RPL7A, THBD, PGF, INAFM1, SPDEF, NHERF1, CIAO2B, NCOA7, NCF1, SETD2, TOMM6, NDUFAB1, TANK, CTSH, SPEN, RNASEH2C, ANKRD28, PAPOLA, KLF4, JUN, ADAM15, SNRPE, LDHB, NR2F2, COX14, CCDC80, H2AX, HNRNPA2B1, RAC1, ECSCR, RPS14, MAP1LC3A, DDX18, LDHA, EMP2, JUND, TOP1, LAMTOR2, GABRP, BBLN, FOXP1, RABAC1, TWIST1, SF3B6, SNF8, PGRMC1, ERH, TMED9, RAPGEF5, PDLIM1, HLA-E, CD93, ILK, NDUFS8, RPL17, PALMD, NASP, CD47, RBM38, SEPTIN9, ANGPT2, STMN1, EHD4, SEC61B, PET100, EIF3M, CLEC14A, DDX3X, FCER2, ERRFI1, CD79A, MCAM, SOD2, MYLK, MARCKS, ALG13, ARLN, ELF1, PSME2, CCL2, PPP1R14B, MPHOSPH8, TRIM28, CALM1, RPL10, STK4, NUCKS1, NDUFA11, TCIM, FOSL2, APOLD1, MBTPS1, SRRM2, CCND2, EIF3I, RNASEK, ITGA6, ZMYM2, TMEM204, KLF2, TINAGL1, TMEM219, RANBP1, PRR13, MAP1LC3B, HSPA5, DLC1, COX5B, CD48, NPDC1, SKP1, GNAS, RBM39, OGFRL1, RBMX, RPS4X, CNOT1, SPATS2L, PFDN6, PAFAH1B1, SFRP1, NOL7, SYTL3, TIMM8B, UBC, RTRAF, SYTL2, GIMAP7, SELENOS, SPCS1, MT-ND2, HLA-DPA1, ACBD3, PSMA7, GTPBP4, BCLAF1, UBA52, RGS3, DNAJC15, PPP1R14A, GTF2B, NDUFA6, SUDS3, IL4R, ACTA2, CALCRL, PHACTR4, SEC61G, ATP5IF1, YBX1, EIF1, ELF5, S100A10, SYNCRIP, OCIAD1, HSPB1, GPATCH2, ERICH1, GOLGA4, CWC15, MED29, DAZAP2, CARD8, LGALS3, FTH1, ATP5MF, ARID1B, RPL3, ESD, GEM, ZNF207, UQCRQ, ARRDC3, BOD1L1, PHPT1, PTK2B, PLXDC1, SEPTIN7, NDRG2, PGLS, SLCO3A1, ATP5F1E, KDM6B, IFITM2, NRP2, MT-ND4L, SARAF, WFDC2, CNPY2, PSMC3, CALU, LEPROTL1, PPP1R12B, GOLGA8B, NRIP1, ITGAV, BICDL2, PNP, ZNF644, HNRNPK, CAPZB, UBE2D3, ZBTB20, EPB41, SLC38A1, MRPL57, TFF3, AZGP1, RBBP4, BRAF, BSG, MYL12A, RBP7, TULP4, PAX5, BCL11B, RACK1, CD7, CBX4, ICAM1, RPL34, KPNA2, ATF4, SMARCE1, G3BP1, LUC7L2, RPL12, SKAP2, ABLIM1, RPS3A, PIK3R3, WDR45B, PARP8, DSP, AP1S2, ZFAND5, NDUFA7, FASN, DDT, ARL6IP1, TMF1, LSM7, NFIL3, SOCS1, PITPNB, SMARCA2, MYO1B, RPS5, UBXN4, COL6A1, TSPO, TLE1, NDUFB11, TMSB4X, UPP1, LDB2, SMDT1, TAGAP, MAP4K4, RTF1, TCEAL9, KMT2A, CDK12, ABCC9, ITPRID2, TCF7L2, WAPL, PSMA1, EPAS1, CDKN1A, TMEM165, ORMDL1, ANKRD12, PLIN2, COL1A1, VWA1, P4HB, FAM204A, ADAMTS4, PPM1G, ESAM, ZBTB10, FYN, ROMO1, WSB1, CDC37, ZNF593, HIGD1B, GNG10, DAB2, TECR, COX20, CCL14, NOP10, GTF3A, IER2, SRSF11, RHOJ, PLS3, LRP1, NME3, HSPA2, PLK3, HSPA1B, COX6B1, CAMTA1, EIF5B, MFGE8, CHD3, JMJD1C, TPM4, CELF2, CCDC85B, SEPTIN2, KDELR1, SYNGR2, IRAG1, EEF2, BCL7C, HLA-DPB1, ATG12, IGFBP7, RPL31, ATRX, PIP, COTL1, ETS2, POLR2A, CHMP2B, RPL21, ZEB1, CHORDC1, NENF, CITED4, MSRB3, PPP1R12A, SAFB2, NR3C1, CAND1, NGRN, KHDRBS1, RPL6, SLC25A29, VKORC1, AGR2, RGS2, TUBA1A, CAVIN2, RTN4, NRDC, SUGP2, COBL, LY9, ANKRD36C, SH3BGRL3, RPS27L, CFDP1, VCL, TKT, HNRNPR, APOE, PDCD5, RPL19, LCP1, CYB5R3, MAGOH, LSP1, SNRPB2, PEA15, ZNF91, PSME1, UBE2L3, LPP, TBCA, CMYA5, PSMB6, ARL2, SPG7, RERE, RBM8A, CFI, MYH11, VAMP2, NME1, FXYD5, UQCRB, IFI16, RASD1, LIMA1, CCT6A, WNK1, IFRD1, RHOA, STOM, CD22, PRELID1, FERMT2, FBL, TOMM20, H2AC25, DDX27, ANP32B, ACTR2, DCTN3, EPB41L2, UBR5, PCBP1, FRYL, OPTN, PSMB3, TFPI, PTPRA, CLEC2B, HEG1, XPO1, CRIP1, DOCK9, YTHDC1, PNN, CD99, KCTD12, VDAC1, IL2RG, RPL22, ZFP36L1, ZBTB38, DUSP6, IRX3, RUNX3, ANKRD30A, CDKN2AIP, ADIRF, ABHD5, PLPP1, MAGI1, PHLDB1, TAF1D, RSF1, PLPP2, CTNND1, ATP5F1A, HUWE1, UBE2B, SDC2, DDIT3, GJC1, PSIP1, TTN, ATP6V0E1, CCDC102B, MYO6, PATJ, GNG2, PMP22, EIF4G2, HERC2, RAB1A, PCMTD1, POLR2J, DHX15, BLOC1S1, DNAJC21, PRCP, C6orf62, PTPN1, PPDPF, PSMB9, BCL2, CCDC107, VPS36, IDS, ANKLE2, NSD1, DNAJC8, ZC3H13, CRISPLD2, NDUFC2, TXNDC17, RAB8B, C11orf58, KLF9, MXRA8, RPS10, CLIC4, MDK, PLEKHO1, PPP1R15B, PELI1, ZRANB2, TOMM5, COBLL1, PDE7A, TRIM22, PSMD12, SH3BP5, MEF2C, CUL3, IFI44L, HIPK1, JOSD1, RALBP1, PDGFB, SEPTIN4, MXRA7, HMGB2, KDM5A, ABI2, MPRIP, IGFBP5, EEF1D, GOLGA8A, NNMT, PDK4, AFF4, TPM3, LUZP1, PEBP1, SEPHS2, PLEKHF2, CLU, MAP4, TTC14, HNRNPAB, PRDX6, IGFBP3, CYBB, ZNF292, CDC42SE1, CRIP2, EVA1B, GDI2, ARL4C, ECH1, IFNGR1, DDX17, COL6A2, NDUFA13, BLVRB, QKI, HDAC7, NABP1, SYNE1, HLA-DMB, GIMAP4, SSR4, IGFBP4, CNBP, MEAF6, CNOT6L, S100A6, RHOC, PLEKHG1, ARHGEF7, SNRPB, PIKFYVE, PCSK7, SLIT3, PIK3R1, MT-ATP8, BIRC6, ERG, NFIC, ITGA1, SUN1, DDR2, DNM1L, TUBB, DAPP1, PHACTR1, RHOB, MYCBP2, KIAA1217, H4C3, GSTK1, RPL28, SRSF7, PHIP, C1QBP, HBEGF, INPP5D, ATRAID, RBM25, NECTIN2, GAS6, CPEB4, MXD1, FNIP1, MBNL1, SPOCK2, HNRNPH1, CCAR1, PSMD4, ACTN1, LMAN1, SORBS3, NFIB, ELOC, RBM6, CXCL2, TAPBP, BANK1, ZNF706, BCL11A, MAGED2, MRPS24, KRT8, GHITM, VPS28, IMPDH2, GNB2, NRP1, ARL4A, SSH2, IVNS1ABP, RBIS, RBPMS, PLAC9, ING1, RPL15, TRIP11, MT-ATP6, CCT2, PHB2, CHMP4B, POLR2K, PHB1, MGST1, TGFBI, NME2, ADI1, COL5A1, LMOD1, SAV1, DDX24, ARHGEF17, FLOT1, TMSB10, C1orf54, THOC2, MGAT4A, EID1, APLP2, SPARCL1, KRT19, WWTR1, STAT3, TRIB1, LMO2, HTRA1, CCN1, RB1, NDUFB10, CXCL12, SF3B1, TPM1, S100A16, KIAA0040, CDC5L, FBXO9, PKM, DUT, MYL6, EEF1G, PPP4R3A, DDX5, PPP1R10, RESF1, FSCN1, SSB, RPS27, LIMD2, STX7, BRK1, YWHAQ, LAP3, SRP9, SEC31A, RER1, FSTL1, GUCY1A1, HNRNPC, PJA2, MAP3K20, PSMD8, RPL39, CIRBP, NPC2, PDCD6, PLSCR1, TXN, SON, ACTB, B3GNT2, YPEL2, ALKBH7, SMC5, RSBN1L, RPS15A, CTSD, KRT10, HNRNPU, HMGN1, SUMO2, C1QTNF1, PDLIM2, C9orf78, METTL26, PTPRB, CSRP1, DBI, SQSTM1, MRPS34, MTCH1, NEDD4L, ELOVL5, TTC3, TMEM14B, MRPL41, POLR2F, ARHGAP21, RPL23, SLC12A2, RASGEF1B, NDUFS5, KNOP1, IRF2BP2, NFKBIA, KIF5B, RPS8, DIPK2B, ENG, ADGRE5, SSBP1, EPN2, RARRES2, IPO7, ARPC5L, TOMM7, VIM, SERBP1, TSC22D2, TNFSF10, CITED2, EP300, PRMT2, EVI2B, CPE, DOCK8, COX5A, PNRC2, HECA, PLAC8, COL4A2, PTPN12, STX16, CTSB, RAB11FIP1, PDAP1, ACTG1, RBM3, DAD1, BDP1, EPCAM, MYO1C, TSTD1, PARP14, RPL30, HCST, IFI27, CNOT2, BACH1, CHURC1, TRA2A, IRX5, ABCF1, DNAJB1, TIMP1, REL, PPP3CA, NSRP1, IER5L, CCN2, ASH1L, RNF10, JUP, LTB, BCAS2, GLRX5, FKBP1A, TMEM156, MED13L, EVL, TRAM1, MRPL18, EIF5A, TOB2, EIF3L, EGFL7, BORCS7, ARID4B, PER2, SDF4, SPTBN1, C12orf57, UBE2H, CDC42SE2, CIITA, CTTN, KRTCAP2, PER1, PRDX2, NHP2, NPM1, CSDE1, VEGFA, DIAPH2, EIF1AX, NIBAN3, TMEM160, COL5A2, ATP6V1G1, SH3BGRL, BHLHE40, RPL18, SLK, DBNDD2, SERPINB6, MRFAP1, ATP5F1C, ARHGAP26, NES, RBM4, HSPA8, SVIL, BAG1, NDUFB4, APEX1, TACSTD2, MACROH2A1, CALM2, DNAJB4, FXR1, CCDC12, PDE1A, CCDC47, MT-CO1, S100A13, MECP2, PPIA, RSL1D1, MTDH, CMTM6, FAM241A, RPL4, EDNRA, CUTA, CEBPB, SAT2, NAP1L1, RPL36AL, TUBB2A, RGS5, NACA, XBP1, THBS1, LY86, IRX2, SRGN, LAMTOR5, COL15A1, PA2G4, TPI1, SMIM22, LARS1, HOOK2, AP2B1, ANAPC11, CD9, PSMA4, IRS2, ATP1A1, TIMM13, PIK3C2G, DYNC2I1, ARHGAP10, SRSF5, GRN, SERPING1, CALML5, SNU13, YBX3, SOX9, DPP7, WASF2, HDGF, GNG5, CD63, VCP, CTBP2, DYNC1H1, SLTM, CD2AP, HNRNPM, ATP2A2, CRABP2, MICOS13, CHCHD2, HCFC1R1, SAT1, FXYD1, CRTAP, CD3G, NFKBIZ, OSTC, PUM3, HDLBP, CSPP1, MRPS26, HDGFL3, ABHD17A, GNL3, TRPS1, MYL9, HLA-C, CHCHD10, CDC42EP3, SYNE2, BRI3, RB1CC1, FLNB, ETS1, PSMD9, RPL41, ISG15, CARHSP1, PLK2, HMGN3, RPS9, PECAM1, CEP350, TPR, RASL11A, LY6E, RGS16, TMEM107, RAB21, TRA2B, ASPH, KDELR2, COMMD6, SBDS, CLIP1, SERF2, SETD5, NOP56, ZBTB7A, YME1L1, RAD23A, NFKB2, VDAC2, CRIM1, PDIA6, COX7B, TNS1, DUSP23, IFITM3, NDUFAF8, DRAM2, IL6ST, CD320, FAM107B, XAF1, RPS19, USP34, FOXC1, BRD4, KRT18, ENSA, GADD45B, SEM1, SNX29, CCT7, MYADM, PPP1R15A, COL1A2, LGALS3BP, TJP1, RGCC, ARIH1, CD3D, MALT1, ZCCHC7, CFL1, MAFB, NOTCH4, TMBIM6, LRRFIP2, TMEM259, B2M, TCF7, ISG20, ARGLU1, KTN1, SPTAN1, ATP5F1D, KLF6, TRIP12, NONO, TMEM87A, GNAI2, TFF1, GCC2, CCNL1, UFC1, EBF1, PAK2, TPD52, FKBP5, IRF1, EIF4G1, GPX3, LIMS1, RNASE1, LMCD1, DGKD, TGFB1I1, CLTA, THY1, RPS12, HNRNPL, HLA-B, NDUFB7, SP140, CAVIN3, BAZ1A, TMEM255B, TMEM123, TBCB, CD83, SNX3, SLA, PCOLCE, UBE2I, SRSF1, POLD4, PSMC5, SRSF9, HSP90AB1, RPL32, TRAF3IP3, COL18A1, RAB10, SAP18, GAPDH, ZEB2, GADD45A, GTF2I, CTSS, NOP53, ADD1, TGOLN2, PSMA6, LIMS2, RAPGEF3, CCNG2, RHOQ, MXD4, NDUFA12, ICAM3, ATP2B4, SMIM26, CCT4, MOB1A, GRB2, OXNAD1, TXNL1, CD81, NOLC1, AKNA, KRT15, MIEN1, ECHDC2, PMAIP1, DUSP2, EIF3F, LIME1, ID1, NAA38, PRRC2B, EIF2AK2, TES, CD19, CREM, CYYR1, IP6K2, ISYNA1, SP110, FAM177A1, USP16, RPL27A, PCBD1, UFM1, SPCS2, ATOX1, RUNX1, RPL13A, RPS19BP1, CD24, SHANK3, HCLS1, SHOC2, VGLL4, SOX17, SASH1, MLF1, NEDD8, HNRNPUL1, KPNA4, ATP6V0C, SLC3A2, SNRPD2, MYDGF, SRP14, SH3GLB1, KRT17, RPL26, H2AJ, ST13, ARPC3, CNN3, FLNA, UBL5, TMPO, ITK, CSKMT, SDC4, CLDN3, ADAMTS1, SEC11A, DPYSL2, TMED10, UVRAG, CTSL, SNRNP70, IGFBP2, SLC25A5, MGLL, TYMP, PHF20, DDX39B, COPE, FNBP1, MRPL14, GGA2, MCTP1, PRPF40A, LAMC1, ARID5B, MARCKSL1, CFAP298, IER3, HIF1A, CLDN5, SPCS3, CENPX, MRPL51, SYPL1, TAGLN2, NDUFA1, RAB2A, SPRY1, CALR, LMNA, WDR74, CTSC, RNF145, MT-CO3, PKP4, ATN1, MPG, MBD4, IK, PPP2CB, ABL2, HSPA1A, RHOH, RND3, PARP15, HP1BP3, PURA, OAZ2, SMAD1, COX7A1, ACTR3, CCT5, RWDD1, PDLIM5, EIF6, DCN, TCF25, DYNC1I2, FABP5, NEDD9, BUD31, MTUS1, NAA10, DST, HLA-DRA, CLDN4, FNBP1L, HNRNPA0, GSPT1, H1-4, MGST3, EIF4A3, TENT5A, TCP1, NUCLEOLIN, COPS6, LBH, CTTNBP2NL, PCBP2, TCF4, PTGER4, PRKG1, JAM2, RSRP1, SGK1, HADHA, SIVA1, ARPC5, PTP4A2, CHD9, DCXR, SP100, GSDMD, CALCOCO2, SERINC1, EMCN, RAP1B, CEBPD, RPL11, COX6A1, RAC2, FAM133B, TC2N, ACIN1, CSNK1E, H3-3A, SAA1, CWF19L2, FRZB, GTF2A2, RNASET2, SWAP70, CALM3, DSC2, COPS2, CHMP5, ENO1, CST3, ARPC1B, CWC25, RNF7, AIMP1, WASHC4, MZT2A, ATP5F1B, MECOM, CLEC2D, GATA3, GTF2H5, CSRNP1, PTPRM, PPIB, GMFG, NDUFAF3, MT-ND5, TSHZ2, TM4SF1, EEF1A1, EIF3A, PREX2, UGDH, NOSTRIN, UBE2K, CTNNA1, COX4I2, BZW1, SRP19, TUT7, BNIP3L, NUPR1, REEP5, NOTCH3, TAMALIN, MRPL33, SCGB2A2, AHR, PCF11, CKS2, AUTS2, N4BP2L2, BPTF, KAT6B, NUDT4, PDCD4, SAMHD1, CHD2, SPECC1, KLF10, MT1M, MGP, SREK1, EIF3K, ATM, EIF3E, MPC2, AKAP12, BEX3, FBXO32, COX7A2, TLE5, OSBPL8, GUCY1B1, ANAPC16, LHFPL6, BTK, AKAP17A, TPT1, TAGLN, VASN, RAB5A, ENTPD1, CAPZA1, ATP2B1, MT2A, MT-ND6, MYH9, REV3L, IER5, PAXBP1, EIF3H, TRAF5, THSD7A, ACSL3, FUBP1, SPINT2, EMP3, PALLD, MAP3K11, EDF1, HNRNPF, RNH1, TNFRSF13C, CHCHD7, MTPN, DENND4A, TRIR, ARHGEF1, NDUFB9, BLK, S100A14, RPL23A, ERN1, BST2, RAN, MT1X, ATXN7, DNAJA1, PRPF38B, PSMA2, SAMSN1, NR4A1, DYNLL1, MRPS21, S1PR1, ELL2, CRACR2B, TACC1, SERPINF1, BRWD1, NFIA, RCN1, RABEP1, ROCK1, ADAM28, PDE4B, GPSM3, TMEM243, NFAT5, SF3B2, COL12A1, RPL14, ANXA1, STEAP4, PDIA3, CYCS, TPM2, SULF2, RNF19A, H3-3B, PCM1, TDG, NDUFB6, ATF7IP, PSMB1, GARRE1, AZIN1, CHMP3, TARDBP, PICALM, XRCC5, MT-CYB, SERPINH1, SUMO1, CAV2, SERP1, C2CD4B, LGALS1, BBX, SLC25A37, PKIG, HES4, NFKBID, SRRM1, RPS13, RPSA, SIRT1, IRF3, OAT, FNBP4, PPM1K, PABPC4, SELENOH, TMEM50A, DDIT4, SNRPD3, HLA-DQA2, FCGRT, PARK7, COL3A1, TGFB1, TLE4, VAPA, ARF1, TXNIP, MAST4, ATP5MG, CLEC11A, SMG1, RPS25, POMP, C18orf32, ANKRD17, ZBTB1, POSTN, LAPTM4A, NRARP, MKNK2, CENPC, PPFIBP1, TUBA1C, PNISR, HMGN2, COPS9, ARF4, SNRPF, EHF, TAOK3, HNRNPH3, GABARAPL1, PFDN2, GSTM3, TAX1BP1, MT1E, UBA2, BCAP31, UQCRH, CDC42, RPS26, CD72, SYAP1, ST6GAL1, YTHDF2, IL7R, CSTB, NGLY1, RPL13, CLTC, MT-CO2, AFDN, SSR3, SARNP, SMCHD1, SRSF3, EAF2, RPL29, PIK3C2A, H2AC11, UQCR11, RPS27A, ATP5ME, COX7A2L, PSMB4, CCDC144A, NCOR1, CYTH1, PRKAR1A, HLA-DMA, UBXN1, DUSP1, PPA1, IFT57, SF3B5, RPL8, RHOV, NDUFB3, CHD1, OST4, CCNL2, NDUFB2, WAC, SMARCA5, JMY, ADAR, VPREB3, YWHAB, NHERF2, DDAH2, YES1, USP15, CAVIN1, CCDC6, RSRC1, RNPC3, REXO2, BTF3, HSPE1, CLTB, MS4A1, HOOK3, ZNF106, RIOK3, CORO1A, RPL36, NEU1, ATP5PD, ILF2, ZNF385D, RHEB, MICOS10, JAG2, IL32, JAG1, BRD2, MIS18BP1, DYNLT1, RPS6, CCT3, KLF5, ZFYVE16, EFNB2, BIRC3, TRMT10C, SCAF11, CRYAB, HSPG2, DMXL1, ITPKC, SMARCC1, MAP3K1, GLS, ARHGEF12, MRPL20, ERP29, HVCN1, LSM8, RPS21, CD96, ARHGAP5, RBM17, ZNHIT1, EIF2S3, RPLP2, YWHAH, AMD1, POLR1D, RPL9, LYST, IQGAP1, EIF2S2, PDLIM3, RPS17, AQP1, YPEL5, MAP3K2, DYNLL2, NDRG1, RBM26, ANKHD1, GLG1, ELOB, TM9SF3, FUS, TIMP2, CFLAR, DLL4, WTAP, EIF4B, ATP5MC2, AAK1, FCMR, GAPT, BCL6, CDKN1B, ZNF638, RGS1, WEE1, COX16, DRAP1, AR, UXT, CDV3, WDR83OS, C11orf96, LRBA, UBB, CDK13, RPL24, CNTRL, RPLP1, ARHGDIB, PILRB, ANKRD10, SMIM14, CYRIB, PRDM2, MORF4L1, ASAH1, TMEM14C, PHF14, GGCT, WDR43, UGCG, CCNH, SCP2, TGM2, CSAD, FCRL1, CD74, RAI14, EMB, LPAR6, ZNF217, POLR2I, KDR, PDGFRB, RAB11A, HINT1, MCF2L, SLC4A7, CBX3, RSRC2, VPS29, TSPYL1, ERBB2, TRAPPC5, GINM1, SKIL, DOCK10, REX1BD, APRT, LAMA4, TNS2, NFKB1, SET, HEXIM1, ATF3, ARPC2, SEPTIN6, OAZ1, MYLIP, ATP5MC3, NFE2L1, PPP2CA, MDM4, RPS24, GGT5, RPL7, FOSB, GYPC, XRN2, ZKSCAN1, HSP90AA1, IL3RA, NT5C, CDC42BPB, SNRPD1, CREBZF, EML4, AHI1, USP12, COX17, BAG3, ODF2L, TCEAL4, RORA, SFSWAP, ATP5PF, JUNB, MEF2A, EIF3J, AFF3, ATP6V1F, CD53, HSP90B1, EIF4H, MUCL1, PABPN1, UBE2D2, PTPRC, MBNL2, IFI6, TCEA1, IKZF3, SOCS2, SERTAD1, CALD1, RPL37A, SHROOM3, CTSZ, NDUFA2, CDH1, ID4, MT-ND3, CDC14A, LONP2, ATOSA, ISCU, FNDC3B, TMEM59, MGST2, CD40, PNPLA2, GPBP1, SUB1, NDUFB8, RPL35A, SNRPG, STRBP, LMO4, CREBRF, ANKRD44, ANXA2, ADK, KRT7, PERP, RANBP2, OSER1, EHD2, ELF2, TGFBR2, RPLP0, CD69, SCAND1, NPEPPS, SSR2, MACF1, SNX6, HLA-DQA1, ATXN7L3B, CYTIP, CCDC59, MT-ND1, CAPNS1, TUBA1B, RBMS1, CDKN1C, NDUFS4, SOS1, CYB5A, PODXL, SRSF4, BANF1, PTTG1IP, LARP7, COMT, ACAP1, NXF1, RPL38, TNFRSF14, SELENOK, LAMTOR1, SRSF6, RALGPS2, PTMS, HIGD2A, ZNF428, C19orf53, CCDC186, TUFM, ZC3HAV1, TMA7, MIDN, SERPINB9, CD59, P2RX5, PLCB1, ZFHX3, TAF15, ARHGAP29, GOLGB1, BAZ2B, NAP1L4, FOS, FAM50A, YY1, CAST, DOCK2, COL4A1, FARP1, GNB1, EPC1, PDLIM7, MAP2K3, MRTFB, SATB1, NKTR, LAPTM5, TSC22D3, FBXW7, ATP1B3, LYN, SLFN5, VMP1, TIPARP, HLA-DQB1, ARHGAP24, STK17B, SEMA4D, SPINT1, ODC1, GUK1, YWHAG, ORAI2, AHNAK
Column: ADVS-10-2205395-s006.xlsx-maker_gene-Data_S2_Marker_genes_for_annotation_of_each_cluster
Caption: COL1A2, DCN, and endothelial cells (PCAM1, VWF) (Figure 1D and Figure S1C and Data **S2**)  Supplemental Dataset 2  Click here for additional data file

Paper: PMC9951304 (part 1 of 3)
